Source: Rummagene, which extracts columns of genes from supplementary tables. Genes are given as human symbols even where the study used another organism, and not in the table's order.

Genes (488): PALB2 ADM POLR2I JMJD1C CCDC66 VSTM4 FOCAD NADK2 MED12L FHOD3 KMT2C SDHAF2 DENND4C SRGAP1 AGO2 ADCY4 DZIP3 RASL11A TTC28 FHIP1A TOP2A TC2N KIFC1 NSD3 RBPJ ARFGAP3 WDHD1 BCAS3 AASDH STAG1 MYO19 ERGIC1 ZNF250 DISC1 ADGRL3 PRDX2 SLF2 DOCK3 SH3TC2 ADGRG6 COL4A5 MMP23B KCTD6 MIPOL1 RALGPS2 GAPVD1 PPP2CB TUT4 HHLA2 CCDC88A ADGRG1 TBC1D31 CRTC2 PRXL2A CRISPLD2 CPM SMAD4 MEIOB CCDC191 ITGA8 PARG ZNF235 DMD PLCB4 KGD4 DOCK4 CACNA2D1 MYL12A PMS1 FMO1 VPS50 BCLAF3 ELOVL5 HTR4 GUK1 CACNA1D CCDC15 ALDH1A2 USF2 TLN2 GDPD5 USP34 REXO5 KANSL1 ITGA6 SRBD1 SLC7A11 CCDC81 ARMC10 ARPC2 P2RX7 LRCH3 BRD10 ATG101 CECR2 RUNX1T1 RPS18 ANKDD1B RAVER2 AP2M1 PATJ SCARB1 CEP152 GRN TP53BP1 ARRDC3 MTR CDKN1C SNX31 SLC40A1 BCAT2 ITPR2 UBR5 SPATA6 DHRS1 C8B USP37 ARHGAP42 NFATC3 TROAP ATP6AP2 ARMC8 ROBO2 COQ10B EDA CPED1 BPTF PPA1 SERPING1 GLIPR2 POFUT3 NR6A1 NIPBL SMAD2 FHL3 STRBP SIPA1L1 STAMBPL1 PGD CRIM1 TRRAP RBM47 PLD4 TPX2 MGST1 HERPUD2 PLEKHM3 GCLC NFAT5 SOX5 TMEM176A EMC3 C18orf54 PRKDC XKR5 TRPM7 PDLIM7 ZNF3 GLS2 DLL4 NIN GINM1 KIF12 CEP128 FAM149A TNFRSF1A NFX1 LEPROT C9orf78 FSD1L AQR PDZK1IP1 ZNF333 MVK TAOK1 MICAL2 STAR ELN HERC1 C4BPA C1QTNF1 DAPL1 SKA3 BTBD8 XRRA1 FIRRM SORBS3 GSTA1 MTFR1 RYK CHD6 TNFRSF12A ATRX KIF4A ZNF185 PPARG CEP135 ZNF684 TEAD1 GLG1 PHTF2 HM13 USP24 ECT2 NF1 BRWD3 RPL34 PSEN2 TTC21B TMEM205 RGS7 RUNX2 PLEKHA7 POLN CHD8 STX12 INO80 TTLL5 RIF1 MLLT10 DAB2 MCM4 HNRNPL SHCBP1 RGCC ATRNL1 LRRCC1 BCL6 LAMA1 PEDS1 ATF7IP MCF2L2 BICC1 ZRANB3 TMEM74 TMEM147 CTSA CTSC RC3H1 RAB30 ARID2 CPLANE1 ELK3 LCOR GPI HUWE1 CKAP5 ERH GLCCI1 ST3GAL1 PLEKHO1 SLC25A39 ARHGAP32 KIF15 SLC5A6 NBN CCNB1 LITAF TSPAN5 BNC2 ACSL4 LIX1L TSPAN6 CHGA TRUB1 CCSER1 CCL5 RFESD ESR1 NBAS PPP1R1B DYNLRB2 HFM1 STAT3 BRAF RBM6 STK17A KNTC1 MYADM MAP3K5 ZNF782 WNK2 CEP170 CSRNP1 CDON TGFA DNA2 MCOLN3 SELENOS CMTR1 MRPL22 COMMD6 DEPDC1B SH2D3C AKAP9 SMARCC1 DHRS11 ASAH1 TOPBP1 ATG7 KLHL32 CSPP1 KLF12 CD163 CCDC18 GPR153 CEP250 GAS2L3 HEXB ZNF638 COLEC12 SNAI1 CCDC150 TRIO UGDH A2M TNFRSF1B RALGAPA1 TOPAZ1 GNS ARPC3 G2E3 MAPRE3 MACF1 MMD TPST1 TINAGL1 FNDC3B STIL CAPZB NSUN6 LPCAT4 DHRS4 RIPOR2 LRIG2 PSRC1 EXOC4 TLK1 USP13 ELOVL6 RAP1A SEC11A RTTN GFPT2 SKP1 SCLT1 CENPE LPP CARF FSTL3 SLC26A2 MAGT1 CCDC171 THSD7A PDLIM5 SETX CNTN3 ARID1B CACHD1 IKZF2 HNRNPH3 SCUBE3 MPHOSPH9 AKR1C2 RGN RTN4 NBEA VPS13D AK1 SLC2A4RG TRIP11 PCM1 MYDGF DLC1 SLC25A24 RAB2A KIF22 CEP295 TP53INP2 MPZL1 FBLN5 CMYA5 MSH3 RETSAT MIDN ARPP21 RACGAP1 TRDMT1 HECTD1 POC1A WFDC1 BLTP1 TMEM50A MSMO1 FKBP5 TMBIM6 DPF3 CD164 CAPG SMC4 PHYH RBL1 DIS3L2 METTL9 ACP4 MYO10 NPC2 CD151 PAPSS2 AP1G2 MOB4 MOSPD3 ADAMTS17 POT1 NANS ANXA2 C8orf34 RAB11B PCNX1 SLC9B2 COL6A5 ZFP36L1 SHLD2 NSD1 ID2 QDPR HMGCR SNTB1 ZNF292 ARL14EP BAZ2B ADAM9 FRYL GMFG RFX3 PRR11 TNFSF12 GREB1L ASH1L EMC10 FER TET1 G6PD MFSD1 B3GALNT1 KIF23 DIP2B OSBPL8 MIS18BP1 DROSHA MGA BMPR1B LDLR YBX3 PLEKHG1 WDR76 CDKAL1 IDH1 SQSTM1 SCPEP1 CIT DNAH10 JADE1 RAD51 NDUFAF8 QSER1 PHC3 HK3 CTSH LIN9 CDKN3 UBR2 CPNE2 FDX1 ALMS1 FOXP1 DIAPH3 FBN2 NUDT7 NIT1 HABP4 CLU USP40 TBX1 ALOX5AP RNF19A ULK4 FDFT1
Column: 40813_2021_226_MOESM4_ESM.xls-Both_DEGs_and_DSGs-Unnamed_2
Caption: group, 1,376 genes were down-regulated and 1,419 genes were up-regulated in XL group (Table **S4**)  Additional file 4: Table S4. DEGs and DSGs between XS and XL groups

Genes (91): MADD STK11IP SEMA4C NR6A1 CCDC62 LRP3 TMEM54 MBD1 MTMR14 DZIP3 ZNF7 SF3B1 AKNA ABTB1 TRRAP SF1 FBXO39 NKTR SENP6 JMJD1C ACSL4 MTSS2 ANKS3 DYRK1B RSRC2 CDC42SE2 MARK3 FAM135A ROBO1 TEDC2 BRD9 SRRM1 DOCK9 ZNF512B PKD1 SUGP2 LIG3 TCF3 SUPT20H AAGAB CCNL1 HHLA2 ZNF333 LTBP1 CSNK2A2 BCLAF3 HCFC1 NAMPT RBM47 FMR1 ZNF711 RC3H1 HPS4 EXO5 UBA7 EPS15L1 EIF2AK4 MEF2A TPM1 DZANK1 FBXL6 GDPD5 ANKRD39 ANKRD11 IQCE RENBP RANGRF CLINT1 TAF1D FXR1 RNF111 TMEM150A TMCC1 CEMIP2 HYI DGKZ PRXL2A LMO7 DESI2 C2CD5 SLTM DCUN1D2 GEMIN8 SNRPN VWA5A BMF SORBS2 ACSS1 RBM4 TPX2 CC2D1B
Column: 40813_2021_226_MOESM5_ESM.xls-A3SS_JConly-Unnamed_2
Caption: ROT) significant differential alternative splicing events were identified from 2,763 / 3,936 genes (Table **S5**)  Additional file 5: Table S5. The DSG analysis by rMATs

Genes (119): LMO7 EXOC2 C2CD5 FBXO39 ANKRD11 FXR1 EXO5 MTMR14 SOS1 EIF2AK4 DCUN1D2 BCLAF3 SUGP2 AP1G2 CLINT1 CEMIP2 PRXL2A ANKS3 DZANK1 DGKZ HHLA2 SIK3 RBM4 TMEM63A TMEM150A SORBS2 SUPT20H RSRC2 HYI FAM161A CC2D1B TMCC1 SLTM ACSL4 TEDC2 LTBP1 SF1 KANK2 RC3H1 ROBO1 KLHL32 ANKRD39 HNRNPA2B1 EPS15L1 VWA5A DESI2 NKTR JMJD1C ZNF7 RALGAPB CCDC62 ZNF862 DOCK9 ZNF512B FLOT2 ACSS1 TBL2 TPX2 STRBP AKNA HPS4 LRP3 TMEM54 TPM1 NARS2 DYRK1B SRRM1 MEAF6 MADD DZIP3 BMF SENP6 TENT4B GEMIN8 PUF60 AAGAB RBM47 PKD1 BRD9 NR6A1 RCC1 UBA7 FBXL6 LIG3 COPG2 SPIDR CCNL1 TCF3 GDPD5 SNRPN MBD1 TRRAP RANGRF NAMPT BRD1 FMR1 CDC42SE2 MTSS2 SF3B1 UAP1 PPP1R1B ABTB1 CSNK2A2 MEF2A FAM135A ANKRD17 MARK3 APC RNF111 ZNF711 SEMA4C TAF1D YEATS2 IQCE ZNF333 RENBP STK11IP MBNL1 HCFC1
Column: 40813_2021_226_MOESM5_ESM.xls-A3SS_Rot_jc-Unnamed_2
Caption: ROT) significant differential alternative splicing events were identified from 2,763 / 3,936 genes (Table **S5**)  Additional file 5: Table S5. The DSG analysis by rMATs

Genes (97): SPAG8 PLD3 TRAK1 IPO9 COASY TPM1 TESK2 ZNF821 FAM168A ZNF773 BAZ2B LZTS2 ASXL1 PANK2 RAB9A ECT2 PARP9 NSD1 CAPG VEZF1 TTC28 FAN1 UBXN11 LRP10 DICER1 RUSC1 HDAC4 VWA5A PAFAH2 SRSF4 TPP2 MADD CIRBP ZNF75D EFCAB14 DOCK3 CUTA MOV10 ENTR1 TEX10 TAOK2 INTS6L GHDC KAT6B EIF4E2 CPEB3 ZDHHC4 RTN4 MAPRE3 SF3B1 RALGAPA1 TIA1 PPP4R3A FILIP1 NONO ZNF638 NMRAL1 CNOT1 THOC5 PLPPR2 HEPACAM2 CNOT3 USP19 SCAF11 CMYA5 CFAP20DC USP36 SON CHEK2 STAU1 BPTF NUP98 CSKMT NFATC1 RNF214 ATOSA GABPB1 KIF2A GAPVD1 SOX5 ACVR1 ZNF789 USF1 IAH1 MOSPD3 RTKN ZSWIM8 ODF2L SREK1 HIRA DDR2 ARMCX2 HUWE1 RGS7 ATG7 SUN1 WSB1
Column: 40813_2021_226_MOESM5_ESM.xls-A5SSJConly-Unnamed_2
Caption: ROT) significant differential alternative splicing events were identified from 2,763 / 3,936 genes (Table **S5**)  Additional file 5: Table S5. The DSG analysis by rMATs

Genes (135): TCN2 MEAF6 TINAGL1 CNOT3 RNF214 RTKN ATOSA ECT2 IAH1 MOV10 CNOT1 BMF TTC28 TPM1 CFAP20DC RGS7 CPEB3 RHBDD3 NFAT5 TRAK1 ATG7 ZNF638 CHEK2 TEX10 PANK2 ASXL1 LSS PPP4R3A MADD CUTA SUN1 HDAC4 GAPVD1 HEPACAM2 NQO2 EXOC2 THOC5 FAN1 USP36 DICER1 PRP4K USF1 IL1R2 LUC7L TESK2 SPAG8 SRSF4 ARMCX2 SREK1 RTN4 TAF1D SLC37A4 DOCK3 STAU1 WSB1 MAPRE3 NSD1 MED23 LRP10 INTS6L PRPF39 VEZF1 CIRBP ARID5A RAB9A KAT6B ODF2L NFATC1 RALGAPA1 VWA5A SCAF11 ZNF75D DDR2 HIRA GABPB1 CDKN3 BAZ2B ZNF773 UBXN11 ZMYND19 BPTF ZNF789 ZSWIM8 PLPPR2 SOX5 PDLIM7 ZDHHC4 SF3A1 LZTS2 RUSC1 GHDC NUP98 ZNF609 NMRAL1 PAFAH2 NONO PUM1 FILIP1 SMC6 HUWE1 DDX42 IPO9 TAOK2 ZNF207 PRMT1 CLK3 EIF4E2 SF3B1 ZNHIT6 CAPG MOSPD3 PLD3 CEP170 ZNF821 ENTR1 TIA1 EFCAB14 ZFR PARP9 AFTPH RORC TMEM150A RGS19 MPRIP SON USP19 VCL MIS18BP1 ACVR1 ZFP30 FAM168A KIF2A ATP2B1 TPP2 WDR31
Column: 40813_2021_226_MOESM5_ESM.xls-A5SS_ROT_JC-Unnamed_2
Caption: ROT) significant differential alternative splicing events were identified from 2,763 / 3,936 genes (Table **S5**)  Additional file 5: Table S5. The DSG analysis by rMATs

Genes (1662): ULK2 MCM6 PLEKHG1 MYSM1 RGCC AP3M1 NIN ANO8 NEMF SLC2A4RG FNIP1 RALY THRAP3 PLEKHO1 UBAP1 USP43 STX10 LRP8 KIAA0753 TLK1 CRACD PABPN1 CCDC88A NCK2 CEP350 NF1 CAB39 SSBP3 G2E3 MAMDC4 DENND2A CDC14A GSS GSTA2 GALNT1 DIS3L SLX9 ARSB RAB21 R3HDM1 EIF2AK1 MTR CCNJL GORASP2 POC1A UBE2J1 UCK2 YME1L1 DST THSD7A ABHD2 PDLIM5 NANS BTAF1 IFTAP PEX1 TERF1 CTTN REXO5 CDC123 PRR5L ASAP3 MRPL37 STRADB TOMM70 TRIM24 ANAPC4 ABCC5 IL10RB NPHP4 C4A CYP4V2 DAPK1 RMDN1 C2CD5 EMCN CDK19 HUWE1 TMCO1 FHL3 GLG1 CCDC18 MARCHF3 ERH TSLIG3C NUBP2 RNF149 RNF123 USP6NL CUL9 MFF CNOT7 TTYH2 ATE1 ATP9B ADAM28 G6PD WDHD1 MAP3K5 NDUFS4 BAIAP3 ADSL LDB2 CLTC BNC2 NGLY1 EFHC1 HM13 RNASEH2A ZRANB3 CTDP1 INTS15 LTA4H RALGPS2 MAN1A2 RAB18 OGA PTPN9 GLIPR1 MINDY3 HHAT MARCHF6 NT5C2 PTP4A1 EED FRS2 SORBS3 YJU2B FBXW8 EXOC3 NRBF2 CCNY ADD1 MBTD1 KCNQ1 AGPAT5 MAVS PPM1F DIS3L2 ELN PGS1 GET3 SYDE2 TTC33 CROT ADGRG1 PLXNA1 C8orf34 SEC22C NHLRC3 RPL3 RAB11B CCSER1 GPATCH1 MAP2K3 GPATCH2L NFAT5 DROSHA FBXL20 N4BP1 RNF213 PPIG PARP1 YIPF3 FERRY3 UBR4 GSK3B GMFG POLR2D NUBPL RARRES1 SLC41A3 ABCB8 NSD1 IQGAP2 CCNDBP1 NRP1 SPRYD3 ADAMTS3 COL16A1 GPR153 IVNS1ABP EIF4A2 KHK PTPN21 SCLT1 AP3B1 UBXN8 PIP4K2A MTMR6 IGHMBP2 MTMR14 IL27RA NRBP1 RBBP5 TMEM161B TLE5 MAN1A1 DHRS11 ZC3H11A KAT2B CHID1 ARFGEF2 ATAD1 TTC13 PIP4P2 TBC1D13 UBXN6 SLC5A10 QTMAN AP1B1 CERS2 ADAM12 GCDH GXYLT1 BTBD7 VPS53 MTIF2 UBE2T DPY19L4 ARB2A CCDC191 MSMO1 ZNFX1 CACHD1 B3GALNT2 JARID2 GLIPR2 HPF1 XPOT PPP2R3C ALG13 FBXO22 ELMO2 JMJD1C C1QTNF1 KDSR KIZ ARMC6 NUCKS1 TBC1D19 SLC12A4 LAMA1 POLR2I TMEM222 NR2C2 TGFA LIMCH1 RBM33 USP16 TPM1 OXSR1 PPRC1 NREP ELOVL6 MSH3 SRBD1 WHAMM UBE3A DCAF6 CCS PARG AEBP2 USP25 RBMS2 EDIL3 SULF2 TM9SF2 DDHD2 STARD8 BLOC1S1 SGF29 AMBRA1 STAB1 RIDA ACACA P2RX7 AP3S1 COL1A2 NKTR ARL14EP EVC ZFP69B FRMD4B ZC3H14 UNK UCK1 DYNLRB2 PRPF4 NUDCD3 BPNT1 UROS WDR46 TIMM17B GRK5 TANGO6 PTPRU RGN LTBP4 AFAP1 SND1 CCNB1 PLXNC1 ACSS1 ADCY4 MACROH2A2 EHMT2 HNRNPR SLF2 THOC2 ADGRL2 PPA1 TEX10 ITGA8 CEP95 SCARB2 NCOR2 DLG5 ING3 POLR2B LETM2 AMZ2 CDKAL1 ZC3H8 TIPRL ARPC2 PDS5A KXD1 SLC35A1 SZT2 STT3B DMD NECAP2 NME6 PIGN CCDC15 ACP1 SETX GMDS HERPUD2 HFM1 POLK PKM EPB41L4A ZFAND3 USP34 SUPT20H RUNX1T1 ZNF782 RANBP2 ZNF277 RBMS3 MXD4 EPS15 PAPSS1 ARHGEF25 CIAO2B IARS1 XPO4 HABP4 PDE7B GNL3 BICC1 RNF10 DHRS1 SPPL2B PMS1 TRIM22 BCL9 TACO1 CDC27 AKT3 SSBP1 NONO DYNLRB1 TTC7B ADH5 DRC4 PPIP5K2 UQCRC2 ERGIC1 SOS2 GNPAT PGD NELFA NR5A1 LITAF ABCA9 INPP5K RFC4 ZXDC SANBR SLC25A24 VARS2 ATXN1 DRC10 RPAP2 MAN2A1 UGGT2 PEDS1 UFSP2 ADAM10 PPM1D SEC11A FASTKD4 SLC50A1 CLHC1 UBA7 DBNL NME7 MTDH DYNC1I1 SMARCAL1 SH3D19 PBXIP1 NBAS NT5DC1 RASL11A CD99 TM9SF3 SLC7A11 GDPD5 MEIS1 DDB1 PDCD4 CACNB3 DOCK4 VPS41 EME2 MTA3 ZUP1 SMARCC1 COP1 PPP6R2 MMADHC PLCB4 ATN1 FHOD3 PLOD3 SSBP4 TLN2 DERL1 SKP1 RPL6 ISOC2 SPATA7 PAFAH1B1 LRIG2 FECH UBXN11 POFUT3 TRIM37 OXNAD1 COL3A1 TBC1D1 ROCK2 INO80 USP24 MEIOB PTPN13 FANCG USP1 STT3A EGFR SLC37A3 GLCCI1 KDM1A BLOC1S2 GIT2 HYCC2 CPM PLEKHA1 TRIQK BBX HMGN3 CPED1 NCSTN EMC2 CTU2 SPATA6 NMNAT1 SVEP1 PHC3 TNFRSF1A PLEKHM3 RHOBTB1 CCT3 VWF CSK RBM10 ZNF471 TMEM245 LYST ARHGEF40 KDM5B VPS16 SIRAL1 LRRC8A NBEAL2 C9orf78 CHD1 TRIO RERE RNF6 TIGAR PRCP TRMT11 RCN2 SH3BGRL MIPEP CHEK2 PI4KA CDK5 DPF3 CRTAP ARPC3 SNTB1 GOLM2 MON2 LPP SLC25A23 PTDSS2 ATF7IP ILDR2 SYNPO SPOCK3 PNPO GPC4 NAP1L4 ATP11C MAPK8 SELENOS RBPMS COL18A1 MIPOL1 ALDH3A2 TOMM34 EMC3 PTP4A2 TBC1D2 WDFY1 DONSON LTBP1 SRPK1 PIGP DCAF5 SMC4 DCP1A SENP6 PIGS NUMBL SMG6 ANO4 RCC1L SERPING1 ITCH EMP2 NRDC RILPL1 NUB1 C1orf35 PKNOX2 PTMA UBE2Z LPIN1 WIPI2 TRIP6 C8B SCARB1 RANGAP1 GPT2 MYH11 TP53BP1 RUNX1 PRKAR2A RBMS1 ZDHHC2 EVI5 MORN2 GGCX USF2 MRPL22 RCBTB2 TARS3 PRMT7 PDE3B SGCE ALMS1 THAP7 RNF121 ZNF76 JADE1 PARN FIRRM NBN SOX5 ZNF248 CARF ARMC8 DKC1 WWC2 DCN TAX1BP1 APP WDSUB1 CHGA SCFD1 DNM1 RDH11 SPTBN1 ELOVL7 KDM2A VPS35L SMAD3 PNISR RYK FERMT2 RAB30 MMRN2 NADK WDR82 PHF20 MAP1A RETSAT TBC1D7 H6PD MAPKAP1 MTMR1 SKIC8 TMEM176A EFR3A QSOX1 COPS5 NFATC4 GTF2I RIN3 TASOR2 GFPT2 SPAG9 UGDH FANCE BRAF TMEM132A A2M FYTTD1 ZMYND11 PIK3C3 RALGAPB ADAMTS17 TCEA2 WIPI1 ELL2 CA9 MGST1 NAP1L1 LARP4B CLOCK CYP19A1 FN1 ARHGAP18 EML2 STAG1 TNFSF12 TEX2 MOB4 LCORL MEGF6 POGLUT2 ELOVL5 MYDGF BCAT2 PAAF1 DPYD ERCC1 RNF13 SLC25A39 RASSF2 SFMBT2 BMPR1B WFDC1 FOCAD SECISBP2 CDKN3 KAT6A PTPN4 TBC1D22A EPB41L3 VPS39 CADM1 TAMM41 IGDCC4 ADARB1 TRIP12 TMEM50B ECD AASS GINM1 NBEA PHLDB1 ANKRD39 CREB1 ZNF71 GREB1L SGMS1 CARMIL1 KCTD2 NXPE3 ELK3 WDR76 MRPL18 GNL3L ABI3BP TSPAN5 PTOV1 ANKRD28 VTA1 PIGU DHRS3 FAF1 ARNT DENND4C RAB2A NAB1 GORASP1 CNIH1 SLC30A7 TIMMDC1 EZH1 GABBR1 TTYH3 XPO7 ST8SIA5 RASGEF1B STX12 AGK TMX2 PSME4 STX8 COQ2 ARL1 SINHCAF QDPR GLI2 RBM5 IPO11 TOGARAM1 PRR11 RPL23 CCDC150 RPAP1 RCC2 LAD1 E4F1 AQR DYNC1I2 RGL1 CRISPLD2 XPNPEP1 PDZK1IP1 PSMA3 COG3 ATP13A3 DNAJC13 OSBPL8 EIF4A3 SLC39A1 AGO2 NEK4 NRAS RBBP7 DAPL1 FNTA CCDC122 PIR NECAB3 CHD6 GLMP ZNF276 GHR NOD1 AIDA PFKFB4 MDM4 RBM17 ANXA4 VPS26C RNF145 KLHL18 INTS6L RANBP3 RAB11A GYS1 AMIGO3 ACTA2 RNF138 MBNL3 WDR59 ABCB7 FBXL2 REXO2 DGCR8 GALE MORF4L1 EVL MPI MICAL1 ATM GRB10 TUBB2B CCDC25 FAM149A ARHGAP42 MED28 ST3GAL6 ATOX1 FOXP1 ALDH5A1 TTC39A NID2 CLEC16A APEH TSTD1 PHTF2 VAPB TLK2 MTHFD1L PRKCSH RFC1 TSPAN6 ZCWPW1 STK3 VRK2 TTC21B MCM3AP HLTF FLI1 ARIH2 PDZD2 ZFYVE27 TCF3 PRKDC TBC1D23 GRAMD1B KMT2C LMF1 JAZF1 PRDX5 ELMOD3 KAT6B NDST1 MAPKAPK5 TUBGCP6 DHX32 TRIP11 CTDSPL FAR1 MTG2 GSR PPP4R3B SLBP DPH6 RIPOR1 DENND6A PRRC2B ATP6V1D AGBL2 SH2B3 SAFB GMPPA COX4I2 OSGIN2 PGPEP1 PGAP1 ESR1 BBOX1 MICU1 CAMK1G COL13A1 MYO10 DESI2 TMEM126A ADGRA3 PLIN3 CHUK ARID1B GRIK5 ADAMTSL1 TBK1 FKTN WAC SHARPIN MTX1 PDZD11 MAP2K5 HPS4 SEC22B CADPS2 MTUS1 ZDHHC1 TMEM63A DPH5 ARHGAP10 TOM1L2 TRAK1 TC2N SLIT3 EGLN1 RTN4 GLRX3 TARBP2 TANK TUBA1B ZDHHC20 LMLN DENND5A ECHDC2 IDH2 NCOA4 TNFRSF12A DNAJC10 GNB1L PSMD1 VPS50 TNFRSF1B CEP192 KGD4 SEPTIN9 FER POLR1B ARHGAP12 RSBN1L ERGIC3 UBAC2 MRE11 PTH1R PSEN2 NFATC3 SUSD6 ACOX2 ATL2 PLEKHM2 AREL1 RAP1GAP2 AZIN1 TAF1D CEMIP2 ADAMTS9 PPP4R2 GRN BTRC RABEP1 GAS2L3 AOPEP PICALM ST3GAL3 PDLIM4 FMO1 HTR4 GPI MAP3K13 TUBGCP3 RP9 SCUBE3 KDM3B NFIC DLC1 ZMIZ1 NDEL1 UXS1 ANKRD17 TNFSF10 SHTN1 PGAP3 RBX1 STRBP ARHGEF7 CDH11 INTS10 DENND1A RESF1 SEL1L TOPAZ1 FUBP3 DECR2 CREB3 SYNRG ACADM ACOT13 FBN2 ADCK2 UBE2K ETFDH PDPK1 CDK18 SETD5 EIF2B3 SCAF11 ZNF185 POGLUT1 DEUP1 DNAAF9 UGGT1 CD151 NAE1 VTI1B SNX4 U2SURP STXBP3 RIC8B PBX2 TMEM135 FNDC3A RAB1A PPP1CB KNTC1 SPOP TMEM138 TET1 ITFG1 ADAR STARD13 BCR NIT1 MAP2K4 RHOT1 MRPL48 RPS6KC1 UBQLN1 PPIE TLE4 CHCHD6 TRPM7 DCAF11 MRPS10 ATP13A2 SULF1 ABHD14A ATIC CHD8 FTSJ3 UBAP2 HERC4 UIMC1 EMC7 WASHC5 IMPACT NR1H4 DIP2B SENP2 BMF RGS12 PTK2 ANXA2 MBOAT2 KIAA0232 ZBTB41 DDX17 SLC16A5 CLPX PSMB2 STYXL1 TENT2 ICA1 COG7 CEP295 ANKDD1B MTFR1 ITGAV FADS1 RHBG BRCA2 CENPM DHRS4 HADHA PTDSS1 MIS18BP1 PDK1 CYLD ARMH3 WASF3 SLC30A6 PPAT PHB1 FNDC3B SERPINE2 CRBN RAP1A USP54 PARP8 FDFT1 BBS2 GPR180 ARID2 OAZ2 LARS2 SCPEP1 TBC1D12 IFT54 ERCC3 PFKFB2 KLHL32 KCNH2 MGA CFAP298 GNS SERINC5 ZC3H3 SLC25A26 RALGPS1 SMC6 PSMD2 SEMA3A HMCES GDE1 MICAL2 RNF19B PRRC2C RNF8 PSMD4 PSMD7 SMAD4 RPS18 MOB1A SDHA ODF2 ACSL6 PPIL4 MYO1B PRMT9 ABRAXAS1 SH3GLB2 CFAP70 RNF115 WDR86 DYSF COL6A5 MED12L PCNX1 TMEM39B KIAA1217 UHRF2 CEP250 RBPJ BRWD3 UBR3 BIRC3 NEO1 MUL1 KLF12 FRYL TOM1 EPB41 DHX35 CNOT2 CDK7 MAP3K7 AHI1 ASB9 UROD PHF20L1 ITPK1 TCN2 OCIAD1 KPTN NCOR1 ERBIN BTBD1 NUP88 ATRX ACER2 SQSTM1 RNF185 ACBD6 ZMYM6 FADS2 MICU2 PALS1 PDS5B PRDX2 COL15A1 JMY POLR1H APMAP ERCC8 COL1A1 ASH1L SLC25A36 SLC40A1 BMP2K ARFIP2 KCTD13 RIC1 MAGT1 MFSD1 SCAP APCDD1 STK24 COG5 SNX31 GIT1 XRN2 TCEA1 DOCK3 NF2 CARM1 ADCK1 HEATR5B WDR6 ARL2BP NIT2 HHIPL2 ITPR2 PLCB1 ARL6IP6 PLA2G4B GFUS TMEM68 CCDC171 MYLK HEMK1 NDUFV2 RBBP9 ITGB5 CLTA IFT52 HEG1 HERC1 TRAM1 SEL1L3 ESD ATXN10 TBC1D31 MAML1 CHCHD10 SNX1 RALGAPA1 COL4A2 GOLGA7 NIF3L1 HIVEP2 ADAM19 AGPAT2 SUN1 PIN4 RIOX2 SLC7A6 MATN2 AP2A2 ADAM9 PLEKHM1 RECK MYO1E FOXP4 DMTF1 RGS7 MYL12A WDR35 RALGAPA2 FASTKD1 ZNF292 HECTD1 COLEC12 MKLN1 UBR5 AJAP1 ELOVL4 MARS1 USO1 CAPN3 UBL4A STAMBPL1 BLTP3B ZYG11B CLIC4 TYW3 CLU BCL2L13 RBM6 DDX1 BMPR2 TYK2 KDM6A PTGDS B3GLCT FGD2 ITGA6 BCAR1 PSEN1 WNK2 BCAS3 HMGN2 STX2 USP13 ZMYM2 NFX1 CHST10 ANKRD29 CAMSAP1 SLC37A4 RPF2 MACROH2A1 ZBTB17 TAF8 FKBP5 LETM1 SUZ12 PPP1R1A LRCH1 SLC25A27 LGI3 POLR1F SNRNP40 RIPK1 RAPGEF4 EDA DECR1 GNPDA2 CTIF ADAM17 PCMT1 NRP2 MAP4K5 CEP135 DNAJA1 COMMD6 DAB2 PAPOLG SEC24B FAM135A OTUD7B LRIG1 NSMCE4A GCLC SMC3 PPFIBP2 EP400 LRCH3 TMEM147 EIF2D TOP2A OXCT1 TCP11L1 ATXN2 UVRAG DOCK9 BRD10 RIF1 RPL34 PLD1 ANKRD6 DPF2 RBM41 PALLD NPRL3 BIN1 EDEM2 NUDT13 UBE2V2 CCNG2 SPAST PRDM4 NFYC TDRD3 TMEM176B IFT80 MBNL2 BCKDHB SEC24A LRRCC1 TMED10 CEMIP ST3GAL2 LEPROT SNX9 PARVB SPRED2 SAFB2 PIK3CB FOXK2 PPP2CB HEXB GNA12 EIF2A KLHDC3 CTSH B4GALT1 REL SPATA6L RAP2C ST7 SPG11 MAP2 MSR1 BAZ2B OSBPL9 DERA DPY19L1 MGMT DNAI2 TM9SF4 TRAFD1 ATG7 DISC1 SPPL3 FYCO1 SNX6 DHX34 MAT2B FAM20B VPS54 RIMOC1 SNX25 PPCDC USP4 QKI C4BPA SEC31B GEMIN2 DNAJB14 CKAP5 TMEM50A SLC71A1 STAG2 VIM EMC10 SLC38A5 TMBIM6 CFAP210 LIX1L MVK IMMT TMEM164 GTF3C6 MAP2K1 PPP6R3 CACNA2D1 PTPRM FAIM NAXD TTC3 ASAH1 USP20 SYTL4 ASPH TMEM205 ZNF274 EIF2AK4 ADAM8 CEP152 RPRD1B NCOA6 RPTOR GMPS GEMIN4 NDRG2 CAPZB CPSF7 PITPNM2 VPS13D NFIB DNM2 ALDH1A2 FAM168B RPS4X FBLN5 SNRPN PSMC6 JCAD CSE1L EPB41L2 SH3BP2 AASDH SPPL2A CIITA PRPF39 FHIP2B SH2B2 RPL5 PUM1 SPG21 ABCA13 COQ10B B4GALT6 TROAP MYO6 ANKIB1 DEAF1 ATP9A USP39 LMAN2L PHKA1 PUS1 MEGF8 MBNL1 PRKAG3 NMNAT2 DCTN3 ANKFY1 USP28 RASSF4 SLC35D1 PRKCI ATP6AP2 CDON NT5C3B ARMC10 ULK4 ELF4 NISCH NUMB ZFYVE16 PEX13 EVC2 MTA1 SEPTIN10 RIN2 SLC12A6 USP8 OSBPL1A TMEM44 F8 LMBR1 TRA2A GREB1 NPC2 CFAP95 ACRBP CAMTA2 DNAJC18 TMLHE CTSC SPCS1 BUD31 FHIP1A BLVRA TAOK1 GNPTAB MTMR3 PLEKHA4 LAPTM5 TCTN1 DYNC2LI1 TINAGL1 PNKP H2AZ2 TPX2 USP40 TEAD1 FBXL17 MCTP1 NSRP1 C1orf21 BCAS4 HSPA12B RPL22 ARHGAP31 PCSK7 PRIMPOL RAB6A SENP5 PTPA RBL1 IRAK2 BCLAF3 GGA2 RRAGB WASHC4 HBP1 TMEM33 KANSL1 MICAL3 DCK CZIB PCM1 HNRNPH3 CNOT10 CFLAR ASCC1 QSER1 NAA16 SLC41A1 ANKRD44 SLC6A20 ABI1 VSTM4 AIFM2 NOP58 ST3GAL1 ERP44 SRGAP1 PTPRK ACO2 DNTTIP1 PPP4R3A DPP8 EXOC4 MPZL1 FHIP2A EIF2AK3 ZNF862 PHYH TXNDC9 RGS9 GTF2F1 CPQ SIL1 ARFGAP3 AP2M1 YBX3 MTRF1 CRIM1 TMEM131 LIMK2 FDX1 SGK3 PLEKHA7 CBX7 HEATR5A DPY19L3 LRP1 FANCC CPEB4 NSUN6 SCAMP1 MMP23B C7 MCOLN3 TOPBP1 ASAP1 TGIF2-RAB5IF POLH ARPC4 PYROXD1 BPTF TPST1 CCDC66 TNS2 EMC9 ESYT2 SCMH1 EMC1 LAMA5 RAD51 BMPR1A KIF4A CSAD WWP2 TGFBR3 SPNS1 SHLD2 PCCB EIF4E DDX41 SLC71A2 INTS6 TTC39B KCTD9 MIDN ABCE1 HDGFL3 FAM53B ITGA2B
Column: 40813_2021_226_MOESM5_ESM.xls-MXE_JConly-Unnamed_2
Caption: ROT) significant differential alternative splicing events were identified from 2,763 / 3,936 genes (Table **S5**)  Additional file 5: Table S5. The DSG analysis by rMATs

Genes (569): RGS19 TPM1 SLC5A6 CPNE2 KMT5B MEF2D ZC3H11A PARP9 MPHOSPH8 ODAD4 EIF4E2 CHTOP NUBP2 EGFL7 DTX3 PRSS53 ARMC9 CRY1 RNF215 SGSM2 SLC12A9 RPS6KC1 ARMCX2 METTL22 NUMA1 PRMT1 CDC16 PPP1R18 USP2 ITPR3 PPP1R13B SUGP2 PUM3 GMNN MARK2 CHD1 DHX15 VPS50 TRIM62 C2CD5 ARID4B ERMARD DDX42 ACSS1 DZANK1 BIRC3 PPP1CC MADD LRP10 NDOR1 TAOK2 MBD4 CECR2 ASXL1 STK38 TAF2 ZNF250 RBM4 CHD3 USO1 TKFC LUC7L ZNF512B LPCAT4 STRN4 GGN BID HNRNPA2B1 ABCA7 TRIP12 CYB5R1 PLEKHA5 ZNF207 CSRNP1 DNAJC18 MAU2 OGFOD2 FGFR1 ANKRD11 GTPBP1 MCRS1 CABIN1 DGKZ ZSWIM8 GGT5 FTSJ1 ZNF711 YTHDF1 TINAGL1 CNOT10 CLDND1 PRPF40B CD34 MEIOB SKIC2 CCDC120 SH2D3C TPX2 FAN1 AGBL5 ARFIP2 CEP170 LZTR1 MUTYH PDLIM7 ZNF335 UBXN11 ENTR1 HK3 PMF1 DOCK3 CEP68 RBBP4 MOGS TYK2 AGFG2 KLC4 EFCAB7 TRABD ABL2 GHDC AAGAB UBTF TUBGCP2 PLPPR2 EIF5A2 ZNF3 EIF4A2 ODF2L PLEKHG3 CDKN3 AFTPH ATOSB MED15 BRSK1 NR1D1 PTPN23 INVS PODXL2 UBASH3B USP37 BSDC1 BCL2L11 NAP1L1 IFT52 BICD2 STK11IP PHF1 GUCY1B1 MICAL1 GPS1 PFKFB4 INPP5B ATG101 TCF25 TRAF7 HNRNPK UAP1 DHX34 LAMB2 SLC38A5 SERAC1 KIF22 PPP1CB PLD4 GAPVD1 CIRBP MBNL1 CRTC2 PAPLN RFC4 PLPPR3 ERCC3 COMMD4 AMZ2 SRSF10 COG1 VPS26B ALDH3A2 AMIGO3 PPP2R3C RARB PIGO ZNHIT6 TPP2 ADCK2 HEXB ANKS3 TJAP1 EIF4G1 MAD2L2 INPP5A CASZ1 ZNF684 TCN2 RNF44 KDM5B THOC5 NR2F1 ATXN2L MTMR3 ODF2 MED16 XPC ANKRD13B JAG1 BCL6 DCAF6 RPTOR SCAP KDM2B COIL FSTL3 PFKFB2 ADSS2 HDDC3 RAI1 BMF ARRDC3 HGS GPT2 POLD2 EML1 ARRB2 ZFP36L1 RAPGEF3 NEK8 CD22 BUB3 ARHGAP18 PER1 OGFOD3 USP19 COASY EMC2 FHOD1 SLC4A2 SREK1 ID2 TP53INP1 XKR5 P3H1 SLC37A1 TSPAN7 TTC17 LDLR IPO4 HPS4 PMPCA HSPBP1 GEMIN8 SYDE1 LRCH4 NUDT22 ARAP2 AMBRA1 ZBTB35 CEP43 REEP4 TRIM45 MED12 RORC MGA CLK3 IFT88 PIGA RUNX2 EXOC2 PLXNB2 DOT1L CLCC1 MEX3D STK10 KANSL1 ZNF638 DDIT3 ZNF235 SLC37A3 MCAT SNX13 SAFB2 RASSF7 NAA16 IDNK ACTR8 MARCHF7 ZFR FBXO38 GRK2 KIF15 HDAC10 KANK2 NTHL1 METTL3 PIK3R4 PALB2 CNPPD1 MAST3 ELL PRR12 RPL27A PRCP ZDHHC8 IMPDH2 RAD52 ADGRG5 HOOK2 NR1H2 GDPD5 CIAO1 ZNF771 USHBP1 SPPL2B LINS1 SF3B3 CPLANE1 RBMX PLD2 USP11 ALS2 SH2D6 IFRD1 THAP7 SEMA6C CHEK2 ADAM17 RFX5 TRPV2 ARMC5 NELFE COXFA4L3 CLCN7 MRTO4 ACP4 UBA7 APOBEC3B MCF2L PPP1R1B BRD1 KDM5C PPP2R5C RASA3 ATOSA RIPOR1 DDX39A HNRNPM KANK1 SLC8B1 CBX2 NUP188 PTGER4 COG6 VPS29 DOK1 UBAP2 ZNF205 GRIPAP1 ABR AP1G2 ENGASE OCIAD1 PLEKHM1 NIPBL SERPING1 ZNF862 MTIF2 SNRK ADM CARMIL2 PIAS4 ADCY7 HECTD3 AGO3 ATG13 MAPK12 TCIRG1 RALGAPA1 PBLD CALU WDR76 UBR2 VPS41 RCE1 SMC6 ZFAND2B SRSF7 THG1L ANGPTL7 ABCC5 PDE4B GEMIN6 MAP7D1 MTERF3 SNX1 CD163 ZFP69B SNAI1 DENND4B RB1CC1 SNRPN DDX11 NFKBIZ SMG6 DEF6 CLYBL FZR1 AASDH RSRC2 CHD8 SLX9 DKKL1 PLEC DHX38 ADAM28 CIC RESF1 ABLIM3 C8G DTYMK FGFR4 COL16A1 CD37 KHDC4 STK26 MLLT10 CTDNEP1 KLHL22 GSTA4 TBX1 MEAF6 ZC3H14 KDM6B GLS2 ZFC3H1 ANKFY1 DHTKD1 CREBZF CSTPP1 XPOT DNAJA4 NSD3 RAB9A DVL3 POLR3E FASTKD3 DNPEP NSD1 CDKN1C FAM76A PTPN5 CTU2 MIS18BP1 MTSS2 XRCC1 DLL4 PI4KA SRRM1 CUTA CD47 CSK MAN2A2 SUMO1 FLOT2 NUB1 CELSR1 MYO19 DDX51 PSRC1 UTP25 RAD18 NUDT16 TRAPPC14 DNA2 TBL2 BAHD1 MYO9B NAAA TIA1 NBEAL2 ATG7 SKA3 PLD3 CTSA NLRC5 STAT3 RPUSD1 ADCY4 FCHSD2 BLTP3B SOS1 CEP295 RECQL5 SCARF1 OXR1 EMSY LDAF1 ANKLE2 DBN1 TRAF3IP3 KIFC1 ADAMTSL2 ACAP2 CARD9 GATA2 RABGGTB ZC3H3 PSMB10 VPS8 NKTR LMF2 SULT1C4 TAF1D NYAP1 SLTM ARHGEF25 TFDP1 STAR ICMT FXR2 FXR1 SAFB DXO HMGCR ARID5A MCM4 DIDO1 LMNA MOSPD2 STIL SUN1 ATG2A GADD45A HCK CEP104 DCUN1D2 ZNF445 HAUS5 TIE1 TAF4 ARRDC1 TMEM134 GAK SLC15A4 WDR74 SLC30A4 TLE1 ABCC10 STK25 FHIP2B SF3B1 GIGYF1 PRP4K KANK3 PDE9A RNF4 RTN4 SETD9 PHYKPL LTN1 CSTF1 TUT4 NQO2 SEC24D PUF60 PEX5 PPAN PNPO FNBP1L NONO
Column: 40813_2021_226_MOESM5_ESM.xls-RI_JConly-Unnamed_2
Caption: ROT) significant differential alternative splicing events were identified from 2,763 / 3,936 genes (Table **S5**)  Additional file 5: Table S5. The DSG analysis by rMATs

Paper: PMC8411529 (part 2 of 3)
